Source: Rummagene, which extracts columns of genes from supplementary tables. Genes are given as human symbols even where the study used another organism, and not in the table's order.

Genes (9): SUPT16H DNMBP TIAM1 INTS11 IRF2BPL ACOX1 TNPO2 CDK19 IQSEC1
Column: NRR-20-21.nxml-Additional_Table_1-Human_gene

Paper: PMC11246155
